Paper: PMC10939865
Gene lists read by software from the paper's tables and supplementary files (Rummagene). Names were converted to human gene symbols, whatever the organism studied; row order is not kept.

Column: v319.xml-Table_2-RefgeneGene_Name
Genes (15): ANTXR1 CCDC179 EPHA1 KDM5B LMO7 OR51A7 PKD1 PRAMEF2 RAB23 SOX18 SPINT3 STK38 TCHHL1 TPSD1 TSHR

Column: v319.xml-Table_3-RefgeneGene_Name
Genes (11): EGFL6 EIF6 FANCE FLCN HSD11B1 INTS2 RPL4 TCP11L1 TMEM120B WDR81 ZNF280B
